Paper: PMC8873021
Gene lists read by software from the paper's tables and supplementary files (Rummagene). Names were converted to human gene symbols, whatever the organism studied; row order is not kept.

Column: 41380_2021_Article_1189.nxml--Short_protein_name
Caption: that 175 proteins differed in at least one group within our total dataset (Fig. **2**)  Common proteome alterations detected via global analysis of TMT-LC/MS dataProtein nameADD1POLR3CTMEM50BNELFCDKPNA6MTX2CLPTM1APPFXR2TFCP2SUPT6HAPLP2USP7TIMM21APMAPSRP19RPS27LLSM3TNPO3SAP30BPTMEM209RPL36RPS13CDC42BPBFMNL2HDHD5ZFYVE1ARMCX1DHTKD1
Genes (41): ABCF1, ACAT2, ALG2, APLP2, APP, ARF4, ARMCX1, CCDC47, DHTKD1, DIABLO, DOCK4, DYNC1LI1, DYNLT1, GBF1, GRPEL1, GTPBP4, HDGF, HDHD5, HSPA13, HSPA5, HSPA9, HYOU1, IMPA1, KATNAL1, MANF, MLF2, NDUFAF2, PIK3C2B, PSMB7, RPS13, RRP12, SEC62, SHMT2, SLC7A1, SORBS1, SUPT6H, TFCP2, TMEM50B, TXNRD1, UNK, USP7

Column: 41380_2021_Article_1189.nxml--Unnamed_0
Genes (29): ADD1, APLP2, APMAP, APP, ARMCX1, CDC42BPB, CLPTM1, DHTKD1, FMNL2, FXR2, HDHD5, KPNA6, LSM3, MTX2, NELFCD, POLR3C, RPL36, RPS13, RPS27L, SAP30BP, SRP19, SUPT6H, TFCP2, TIMM21, TMEM209, TMEM50B, TNPO3, USP7, ZFYVE1

Column: 41380_2021_1189_MOESM3_ESM.xlsx-Sheet1-Gene_Name; 41380_2021_1189_MOESM4_ESM.xlsx-Sheet1-Gene_Name
Caption: when each was independently compared against our vehicle-treated control organoids (see also Supplementary Table **3**)  Supplementary Table 3. Summary of Significant TMT-LC:MS Pairwise Comparisons
Genes (421): AARSD1, ABCB6, ABCD3, ACAT2, ACSS3, ACTR10, ACTR1B, ADD1, AGK, AGO1, AGRN, AMER2, ANK2, API5, APLP2, APMAP, APP, ARB2A, ARF4, ARHGAP35, ARL1, ARMC9, ARMCX1, ARVCF, ATOX1, ATP1A1, ATP2B4, ATP2C1, ATRN, AUP1, BOLA2, BPHL, BPNT2, BRCC3, BRSK2, BTBD17, BTF3L4, CACNA2D1, CADM2, CAMK2G, CAPN5, CARS1, CASP7, CDC42BPB, CDH2, CDK16, CELSR2, CFL1, CHCHD3, CIAPIN1, CLASP2, CLCC1, CLIP2, CLPTM1, CNN3, CNOT11, CNP, CNTN2, COPG2, COPS2, COPS3, CPE, CPSF1, CRACD, CRAT, CRIP2, CRK, CRKL, CRYM, CRYZL1, CST3, CTBP1, CTNNA2, CTNND2, CTPS1, DAD1, DAZAP1, DBN1, DCAF13, DCAKD, DCTN1, DCTN2, DCTN3, DCTN4, DCTN6, DDAH2, DDI2, DHCR24, DHPS, DHTKD1, DHX36, DHX57, DIABLO, DIPK2A, DIS3, DOCK1, DOCK4, DOHH, DPH5, DPP3, DPYSL4, DR1, DTD1, DVL2, DYNC1I2, DYNC1LI1, DYNLT1, EDC4, EFNB3, EGLN1, EIF1AD, EIF2AK2, EIF2B2, EIF2S1, EIF3B, EIF4G2, EIF5, EIPR1, ELAVL2, ELAVL3, ELOF1, ENAH, ENSA, EPS15L1, EXD2, EXOC4, EXOC8, FAM171A2, FAM234A, FBL, FDPS, FKBP2, FKBP8, FLYWCH2, FMNL2, FSD1L, FTL, FXR2, G6PD, GALT, GAN, GATAD2B, GATD1, GATD3, GBF1, GCAT, GCC2, GDAP1, GGA3, GHITM, GNAI2, GNAI3, GNB2, GPHRA, GSK3B, GSPT1, GTPBP4, HACD3, HDHD5, HMG20A, HMGN3, HNRNPD, HS1BP3, HSP90B1, HTRA1, IDI1, IFIT5, IMPA1, INA, INTS9, ISOC1, IST1, KIF1B, KIF5B, KIF5C, KIFBP, KLC1, KPNA6, KRAS, KYAT1, L1CAM, LAGE3, LARP4, LAS1L, LGALSL, LRRC57, LSM14B, LSM2, LSM3, LSM7, MACF1, MAGED1, MAP4K4, MAP6, MAP7D1, MARCKSL1, MARS1, MCAM, MEIS2, METTL3, MEX3A, MIEF1, MIF, MLF2, MMUT, MPP2, MPRIP, MRPL39, MT-CO2, MTAP, MTDH, MTHFD1L, MTX2, MXRA7, MYADM, MYG1, MYO18A, NAA10, NAA50, NBEA, NCALD, NDRG3, NDUFA2, NDUFAF2, NDUFB9, NEBL, NEDD8, NEFL, NEFM, NELFB, NELFCD, NIF3L1, NIPBL, NIPSNAP2, NIT1, NME7, NMT1, NOL7, NOVA1, NOVA2, NRCAM, NUDT11, NUFIP2, NUP107, NUP210, NUP62, NUTF2, ORC3, OSBPL2, OTX1, PACSIN2, PAK1, PANK4, PBDC1, PCID2, PDAP1, PDCD10, PDCD4, PDCD6, PDIA6, PDLIM3, PEX19, PEX3, PFN2, PHF14, PHPT1, PIK3C2B, PKN2, PLCG1, PLOD2, PLXNB2, PMPCB, POLR3C, PPFIA1, PPIL3, PPP1R18, PPP2CA, PPP4R2, PPP5C, PPP6R2, PPP6R3, PPT1, PRKAG1, PRKRA, PRRC2A, PSMA1, PSMB7, PSMC3, PSMC4, PSMD13, PSMD14, PTGR2, PTN, RAB5B, RAB6A, RABGAP1, RAC1, RBBP9, RBM25, RBM28, RDH11, RDH14, RIF1, ROBO1, ROCK2, RPL11, RPL15, RPL19, RPL23A, RPL28, RPL34, RPL36, RPL4, RPL5, RPL9, RPS13, RPS16, RPS27L, RPS3, RPS9, RRP15, RSF1, RTF1, RTN3, S100A6, SACS, SAP30BP, SART3, SBDS, SBF2, SCD, SDCBP, SELENOH, SENP3, SFXN2, SH3BP4, SH3GLB2, SHMT2, SLC16A2, SLC25A3, SLC27A4, SMAD4, SMNDC1, SNRPF, SORBS2, SPART, SPTBN2, SRP19, SRSF4, STX8, SUB1, SUPT4H1, SUPT6H, SYNCRIP, TAOK1, TAX1BP1, TBC1D9B, TBCEL, TBL3, TFCP2, THAP11, THY1, TIGAR, TIMM17B, TIMM21, TLK2, TMEM209, TMEM50B, TMSB15B, TNPO1, TNPO3, TPMT, TRAF2, TRAFD1, TRIM2, TRIP12, TRMT10A, TRMT10C, TRRAP, TSEN34, TSFM, TSG101, TSN, TSPAN3, TTC1, TTC28, TTC4, TTC5, TUBA4A, TUFM, TXNRD1, UBA3, UBA6, UBE2R2, UBE4A, UBP1, UBQLN2, UBTD2, UNK, UQCR10, UQCRB, UQCRQ, USP7, UTRN, VAC14, VIRMA, VPS28, VPS4A, WDR13, WDR43, YARS2, YIPF4, YLPM1, YWHAE, ZC3H13, ZC3H4, ZC3H7A, ZFYVE1, ZNF248, ZNF579, ZW10
